Source: Rummagene, which extracts columns of genes from supplementary tables. Genes are given as human symbols even where the study used another organism, and not in the table's order.

Genes (60): ACO1 GSS CISD1 ACSL3 AKR1C2 ALOX5 PGD ALOX12 ABCC1 SLC1A5 CBS HSBP1 PHKG2 FADS2 RPL8 G6PD PEBP1 CD44 ACACA FANCD2 GCLM TFRC AKR1C1 DPP4 NCOA4 NQO1 GCLC CHAC1 GPX4 MT1G NOX1 HMGCR SLC7A11 TP53 STEAP3 SAT1 CRYAB GOT1 NFS1 ACSF2 AKR1C3 EMC2 ALOX15 CS NFE2L2 ZEB1 ATP5MC3 SQLE IREB2 KEAP1 LPCAT3 HMOX1 AIFM2 PTGS2 ACSL4 FTH1 HSPB1 GLS2 CARS1 FDFT1
Column: mmc1.xlsx-Table_S1-Table-S1_Ferroptosis-related_genes

Genes (5): PAN2 YAP1 GAPDH CCN1 CCN2
Column: mmc1.xlsx-Table_S5-Table-S5_Primers_used_for_qRT-PCR_assays

Paper: PMC12554183
